Paper: PMC11350265
Gene lists read by software from the paper's tables and supplementary files (Rummagene). Names were converted to human gene symbols, whatever the organism studied; row order is not kept.

Column: mmc2.xlsx-Sheet1-Gene
Genes (131): ACTB, ACTR2, AEBP1, AHCTF1, AKR7A3, ATP6V1C1, BAG1, BCL11A, BRD2, C1orf52, CACTIN, CATSPERT, CCAR2, CD48, CD69, CGB8, CHD6, CHI3L1, CHL1, CHMP1A, CIC, CNKSR1, COPB1, COPRS, COX7B2, CYTIP, DGKI, DIDO1, DRICH1, EIF2B1, ELP4, ENTHD1, ESRRA, FAM120AOS, FANCF, FBXO44, FGF20, FGFR2, FGFRL1, FHDC1, FKBP14, FNDC11, FOLR1, GAL3ST4, GIT2, GOLIM4, GPAT2, GSN, GTF3C5, HM13, HMGCLL1, HYOU1, IFNL1, ING1, INHA, ITIH5, KMT2D, LACTB2, LCE1B, LTK, LZTS2, MATR3, MGST1, MGST3, MKRN2OS, MOSPD2, MPST, MRPL46, MRPL57, MTHFD1, MYBPC3, MYO18A, MYRIP, MZB1, N4BP2L2, NDUFAF1, NDUFAF2, NFATC4, NR3C1, NUDT13, NYAP2, OR51D1, OR56A4, PCDHA6, PCK2, PHYHD1, PHYKPL, PIGZ, PLCH1, PLEKHS1, PNPLA3, POLA1, PRMT5, PROKR1, PSENEN, PSME1, RBPJL, RHCG, RNF212B, RPP40, RSPO3, SAE1, SCTR, SDK2, SEC14L1, SHANK1, SNX9, SPRED1, SQSTM1, STAU2, SUMO3, SUPT20H, TAF8, TAS1R3, TIMM29, TMEM63C, TSSK4, TTF1, TXNRD2, UBXN11, UGT2B10, USP10, USP4, VGLL2, VPS52, WDR81, WT1, WWP1, YEATS2, ZNF266, ZNF442
